Paper: PMC9127418
Gene lists read by software from the paper's tables and supplementary files (Rummagene). Names were converted to human gene symbols, whatever the organism studied; row order is not kept.

Column: main.nxml--Gene_of_interest
Genes (27): OCA2 GSTM1 EGF TYRP1 MYPN GSTP1 SLC45A2 TLR7 PTGS2 EXOC2 GSTM3 MTHFR GSTT1 TLR8 IL10 HERC2 CSMD1 MT-CO2 CDK10 IRF4 ASIP CACNA1D TP53 TYR MC1R TLR4 DLEU7
